Paper: PMC4982195
Source: Rummagene, which extracts columns of genes from supplementary tables. Genes are given as human symbols even where the study used another organism, and not in the table's order.

Column: Table1.docx-0-Gene
Caption: All SNPs were in Hardy-Weinberg in the control group with the exception of the RELrs**1**  Statistical power calculations for NFκB-related polymorphisms. SNP, Single Nucleotide Polymorphism; MAF, Aa, Aminoacid; ND, not determined; NP, no statistical power. Assumptions: IA incidence of 3.5% (Morgan et al. Med Mycol 2005; 43:S49-S58) and an α = 0.001 (study-wide significance). *The statistical power was calculated based on genotype frequencies and assuming a dominant model of inheritance. *The statistical power was calculated based on genotype frequencies and assuming a recessive model of inheritance  Click here for additional data file
Genes (6): IRF4, NFKB1, NFKB2, REL, RELA, RELB
